Paper: PMC11393544
Gene lists read by software from the paper's tables and supplementary files (Rummagene). Names were converted to human gene symbols, whatever the organism studied; row order is not kept.

Column: ccr-24-0352_supplementary_figure_s4_suppsf4.pdf-0-Unnamed_0
Genes (8): CD19 CD3D CD3E CD3G CD79A CD79B GNLY NKG7
